Source: Rummagene, which extracts columns of genes from supplementary tables. Genes are given as human symbols even where the study used another organism, and not in the table's order.

Genes (26): SEC23B GYG1 SLA ALAS1 ALAD AURKAIP1 PELO FLOT1 TLR2 VCAN DYNLL1 RAB10 SLC43A3 HSPA8 DUSP2 SEC61B HSPB1 STIP1 NFE2 ZFP36L2 C3AR1 CD14 BATF TIMP1 BID S100A9
Column: 1755-8794-4-64.nxml--Ensembl_ID
Caption: arrays were hybridised with LPS-stimulated samples and 4 arrays with control samples. On average **2**  Genes differentially expressed four hours after LPS infusionHLA-DPB1ZFP36L2DUSP2ALADPELOS100A9DNCL1SLC43A3GYGRAB10FLOT1ALAS1BIDNFE2CLIC1STIP1SEC23BHSPB1TIMP1CD14SLAHSPA8VCANSC61BTLR2BATFC3aR1AKIP

Genes (26): VCAN BATF S100A9 TLR2 SEC23B AURKAIP1 CLIC1 RAB10 FLOT1 SLC43A3 TIMP1 CD14 GYG1 ALAD BID ZFP36L2 HSPB1 STIP1 PELO HSPA8 NFE2 DUSP2 ALAS1 SLA HLA-DPB1 DYNLL1
Column: 1755-8794-4-64.nxml--HUGO_geneID

Genes (914): GBP1 ANAPC5 PRPF3 SULF2 NOP53 FOXJ2 RNASET2 SLC12A9 SCAP ELF1 SREBF2 ARHGAP1 ARL8B STK38 STK26 SUMF1 CCL7 RGL1 TRIP10 IL12B GPR84 FDFT1 ZNF581 GTPBP3 RGS1 ESYT1 DNTTIP1 TCF4 PEX2 SINHCAF COMMD3 GTPBP2 GCA ST3GAL2 KLHL6 SLC25A28 PDE4B FUBP1 MEF2C APOL2 KIAA0513 MSC GPD2 ARAP2 TRPV4 PTPRJ GPC4 SAP30 SRXN1 CREB5 CLEC12A P2RY8 RGL4 ATP1A1 CERK FES PNPT1 STOML1 NFE2 PSMA3 CAMK2D HAGH NUP210 PPP2R2A EIF3E MXD4 JUP SLC39A8 P2RX4 PTPN1 CYP1B1 ZNHIT3 BCL11A ALG2 FBP1 CD244 GMFG APOBEC3G FBXO6 GABPB2 NLRP3 ELOVL7 TRIM8 SAMSN1 NLRP12 ATP2C1 IFIT3 ACVR2A PANX1 TMEM243 ZNRF2 SLC22A15 RNF19B GFOD1 MRPL14 DPEP2 CXCL11 APH1B TICAM1 COX17 REEP4 KCNJ2 RAB37 EML4 SMARCA5 RSAD1 NPRL2 PALM2AKAP2 CALM2 RNASE4 ARID3B BST2 AMPD2 NRAS GLRX5 MYBPC3 NLN GIMAP8 SRP54 CDK2AP1 PSIP1 ADA BID MKKS DNASE2 PTGES MYC ETV7 AKNA ZER1 TRAF3IP3 ELL2 DNAJA1 SMAP1 RNF144B S1PR4 PARP12 SQOR DUSP3 PLSCR1 SSBP4 CKB TACC3 TNFRSF4 FYN MARCHF2 CFB CACNA2D4 EIF1B USP18 LILRB1 VGLL4 ADM SNX27 CNDP2 NISCH CKAP4 SBNO2 ATP6V1C1 ACSL5 SPPL2A PTPN2 PPP1CC TNIP3 IGFBP4 RXRA BATF3 TP53INP1 LAMP3 SMAD3 MBNL2 TXNIP STARD8 ISG20 DGCR6L MX1 RCN1 SGPP2 ZMYM3 IL6 PPM1F CXCR2 RSL24D1 SLC71A1 PIM2 GBP5 CCL23 PTP4A2 HIVEP1 GK SELPLG EMP1 TBC1D14 CAMK1D OAS1 TDRD7 PADI4 B4GALT5 DEF6 TSC22D3 DOCK2 MIF4GD EIF5A CLMN TOP1 COMMD9 UPB1 GPBAR1 NEXN LRRC59 NFAT5 SDF2L1 TUBB6 BATF MKRN1 RAP1B MOB3C PPP2CB UBAC1 WDR1 NMI CAMK2G ANP32B ACSS2 KMT5C GSDME DUSP5 GLA DPH3 RAB32 CD300A VCL PSTPIP1 SLC67A1 GTF2B NSL1 SAMD4A SH3GLB1 TAGAP OASL SLC37A2 ING1 YPEL5 VDAC3 FOXO1 NUP214 IMP3 NECTIN2 PPFIBP2 MAP3K1 PDGFRL TMEM9 FLVCR2 P2RX7 EID1 TRIM21 PPIL3 PCSK5 MAST3 CYRIA NDRG3 RGS2 CCR7 PRAM1 WIPF1 RFC5 PLA2G7 GMPPB UBE2L6 TMEM245 PLAGL2 SIGMAR1 UBP1 CSTF3 PRDM7 GBP2 SELENOH ZBP1 CLNS1A WTAP ARHGEF6 FFAR2 UBE2R2 SPATS2L KCTD12 CEBPA CD33 FAM53C SLC66A3 ADIPOR1 LAMB3 BRPF3 TCEAL8 VSIR ASGR1 SAR1B CORO1A COXFA4L3 SAMD9 ANKRD22 KARS1 FGD3 TNFAIP2 EIF4A2 HEXB PDLIM2 KCNE3 CDK5 NLRC4 PIK3AP1 ARHGAP9 H4C3 NAMPT PLOD1 MAP3K8 SPHK1 IL13RA1 PML LSS IKBKE IL27 SGSH DCP1A PHF21A WIPI2 CSF1R EIF3G LBR HDGF CNP CXCR4 DHRS7 MACROH2A1 CD93 DDX3X TKT AKT1S1 SSB IMPA2 EMD HSPA6 CLEC5A DOK1 WDR91 PYGL PARP10 CREB3 CSF3 MFNG IL7R EHD4 FZD2 NOCT TNFRSF9 CASP5 ORC2 ASAP2 MANF NAPRT BTBD2 ZHX2 MANBA DYRK2 CXXC5 NT5C3A PSTPIP2 EBI3 FAM156A MRPS15 STN1 SEC24D NDUFB5 TAP1 SLC46A2 MGME1 POLE3 KNSTRN ANXA5 STAT2 TRAF3IP2 RELB TRIM69 SORD TGFBI CXCL10 GPR137B GMPR MCTP2 FAM13A PNISR ADPRS TM7SF3 TPRN COQ8A RPL13A BAZ1A NAB1 RAB8B TFG LYL1 RPL15 NUP160 TCEA1 CCL2 NDUFB10 ELK1 TLR7 MAPK6 HSH2D DENND5A RPS6KC1 DHX15 SRC GCH1 ADAR TRIM5 GLIPR2 ZNF395 PRPSAP1 SRI NIF3L1 MRPS34 TENT4A KDM4B ELF4 ISCU CGAS ALDH3B1 CDKN1C MSRB1 DYNLT1 CTDSP1 CD47 KYNU CSRP1 ENDOG TNFAIP8 STT3A MAP1LC3A RAB5A ZNF106 NARS1 TYK2 IFNGR1 TTC5 ACSS1 NMRAL1 CD44 CCR2 KCNN4 FCGR3A ARL3 HEBP1 AK2 REL ARRDC4 CAMLG VCAN ATG4C TP53INP2 RPA1 GRHPR PAK1 MPEG1 SPHK2 IFI35 RAB27A SERPING1 HPCAL1 TTC3 RABEPK PI4K2B TANK AK3 DERL1 FMC1 MS4A7 IDO1 SRSF6 FEZ1 EPRS1 TUBA1A OGT BCL3 TRIM56 CDKN1A TIA1 MYDGF USP3 IGSF6 SEC24A MAP3K14 CDCA4 RABGAP1L ATPAF1 CCDC88C RBCK1 CUL4A RPP21 H1-10 GIMAP1 TARS1 MOB3A MAP3K3 ISG15 SMPDL3A RTCB TXNDC17 SLC35A1 EIF4EBP1 PTPN22 STARD7 PFKFB4 BAG1 LASP1 GALC MBD4 CCL5 RGS18 AVPI1 DOCK10 DLD RASGEF1B RTP4 STAT3 PITPNB HCK RPS27L RCAN1 CTDSP2 HMGN2 ETV6 CD80 TNIP1 SCRN2 CDA TBXAS1 ZMYND8 TNFSF13 WBP1 ADGRE1 SPAG9 SH3TC1 MTF1 TADA3 PTGS1 ADORA2A PKIG MAN2A2 PROK2 CCL8 FAM216A TBC1D22A PIM1 GIMAP7 MYO1F MRPL17 ERO1A CNOT10 AGPAT3 ACSL1 N4BP2L1 REEP5 RELA RIN2 ATP6V1A SEC22B NFKB1 PARP14 GIMAP4 CLEC4A BRI3 PLEKHA4 ZFTRAF1 STOM FMR1 GOLGA4 MAN1B1 NCOA7 ZBTB43 OPTN LMBRD1 TK2 ZNF580 PSMA4 CDC42EP2 MARCHF1 P2RY6 GRK5 YPEL3 ETNK1 FRAT2 LIMK1 KPNB1 SLC43A3 OPRL1 TLK2 TUBA4A KAT8 TBK1 PDHB PSRC1 UBE2S TSPAN4 CD14 CARHSP1 ATF5 TMEM14C RNPEPL1 EAPP LILRA5 EWSR1 AP1S2 FLI1 BTG3 HES4 NDUFA9 EVI2B ACADM IFIT2 NUP62 MTHFD2 PYCARD GIMAP6 MAP4K2 SLC7A5 PLCB2 KCNN2 PLGRKT SMAD6 CMTM7 VPS8 IL1RN CMTR1 P2RY13 FUCA1 MCM7 THAP11 CASP7 GIMAP2 PLK3 ULK1 XRN1 WARS1 SOCS1 HAUS4 SUSD3 ABI3 CAT IL10RB HDAC4 RFTN1 ATG7 DHX58 RASSF1 LIMK2 ENPP2 SORL1 OAS2 MX2 ULK3 SELENOS IL15RA SLC9A8 IL4I1 CLCN7 NIBAN1 UAP1 NFKB2 GPR162 RRAGC OAS3 SIGIRR SWAP70 RCC2 CLDN23 ARHGAP45 MFN1 RTN3 COG4 MRPS6 PRKCB SSH3 EHD1 POLR2F FBXL5 MLYCD PELI1 DENND1C RSAD2 DISC1 GIT2 MS4A6A RAB40C KIF22 TIPARP SLC25A6 SEC61B SLCO4A1 MAPK3 APOL1 ZBTB4 POLR2G ADD3 CH25H ABTB2 MRPL34 PDCD4 KCNK6 C3AR1 SULT1A3 ZNF267 SLC15A3 REPIN1 AGTRAP LYN AGPAT2 KLHDC3 CD38 DUSP23 MCOLN2 KIAA0930 SDC4 RDH11 IRF7 RUBCN SOX4 B4GALT1 BRD3 GADD45B RNF130 ABHD6 PPP1R17 NUBP2 MAP4K4 NCF4 MAPKAPK3 RCSD1 APOL3 GBP4 RASSF7 NPEPL1 MRPL10 RAB21 LY96 CD86 PINK1 ANKFY1 TSPOAP1 SOD2 PLSCR3 ARFGAP3 IFFO1 LETMD1 CEBPD GATAD1 HESX1 PHF10 TXNDC12 RNF213 MCEE TRADD GSR DPH7 WAS VAMP8 MZF1 ZFAND5 TNFAIP6 ANKHD1 AGTPBP1 INSIG1 SRGAP2 RASSF2 LTA4H CD40 TRIT1 GATD3 ISCA1 TRIM26 NUP98 RBP7 PLA2G4B JPT1 MTIF3 SP110 MGST2 JAK2 TMEM39B PPM1K VNN2 PHF11 MT2A FAM53B PARL PLEK VASH1 HDAC5 ARAP3 IRAG2 TP53BP2 ATP6V0C CFLAR DERA FXYD6 SULT1A1 GLI4 ZYG11B GYG1 SEC11A MAPK8IP3 SKP2 SPG21 MLEC UGP2 APAF1 ZC3HAV1 KATNB1 LYST MCM3 MLXIP PPP2R5A HEG1 IDH1 TOR1B POMT1 TRIP12 CALHM2 HERC5 HSD17B11 AQP9 KDM6A SLC39A3 VKORC1 ARHGAP31 SLC2A6 ATP2A2 RRBP1 SERTAD2 XAF1 PECAM1 HELZ2 RAB33A RIGI ARID3A TACC1 CD274 EXT1 ERCC5 ALDH9A1 GALK1 APEX1 PICK1 ATG16L2 ECH1 LAT2 KLHL8 CYB5R1 HLA-DMB ARHGDIA AKAP13 IFIT1 CLIC4 IFIH1 SNN SSH2 ST8SIA4 SNAPC3 TRAF1 LDLR ACTR3 NFE2L3 SAR1A GRAMD1A PMAIP1 NDUFS8 ATP5IF1 FNDC3B SLAMF7 IL2RG SLC9A1 MASTL LACTB TLR5 FCHO1 STAT4 LRRC8D MGLL SLC11A2 RPS6KA4 CYBRD1 TMC6 NINJ1 MOV10 XBP1 JAML VPS35 CD69 MYOF TFEC HHEX SMARCA2 CMIP THOC3 PSMA2 ITGAE PDIA3 TST FUT4 SIN3B METTL1 KLHDC2 SLC49A4 TAF12
Column: 1755-8794-4-64-S4.XLS-Sheet1-Gene_Symbol
Caption: total 1127 genes were differentially expressed due to stimulation with LPS (ArrayExpress accession number E-TABM-**4**)  Additional file 4Supplementary Table 3 Ctrl vs LPS in vitro. Full results of the in vitro experiments  Click here for file

Genes (983): TP53INP2 NRAS TMEM243 SLC9A8 GPR137B ROGDI PICK1 CAMK1D CASZ1 H4C3 RSAD1 MZF1 WTAP ANAPC5 MEAF6 RTP4 CLEC4A CARD9 ARHGAP1 APAF1 TUBA1A MOV10 ADAR CAT IL6 RUBCN PSRC1 IL13RA1 PPM1M SSH3 ATP1A1 RFTN1 RASSF1 SIGIRR POLR2F REEP5 HERC5 DPH7 RASSF7 PLSCR1 CCL8 PLAGL2 TPRG1L CSRP1 LMBRD1 UGP2 EPRS1 IL7R SULT1A1 ADA ABI3 NT5C3A NIF3L1 PDIA3 ANXA5 EAPP PPP2CB WAS GCA PLK3 ASGR1 ISG15 RPL15 TLK2 CLNS1A SH3TC1 R3HDM2 CASP7 CDKN1A FNDC3B AKNA SGSH HDAC5 RAB37 TFEC RCAN1 RAB3GAP1 POLR1D AVPI1 FAM53C GLT1D1 CERK FDFT1 ADORA2A TMC6 OGT ST8SIA4 ACSL5 NDUFA9 FBP1 PYCARD LBR TNFRSF4 MRPS34 TCEAL8 ELF1 GPD2 MTF1 CLEC12A MLEC NEXN EWSR1 ETV7 SFT2D2 TTC3 ZNF362 ENDOD1 SPHK2 ZBTB4 CCDC88C MCM3 TST GRAMD1A PLEK CDK2AP1 ZNFX1 SLC67A1 JMJD7-PLA2G4B STK26 RNF19B KIF22 ACTR3 CD44 ERCC5 ARL3 ETV6 SDC4 KNSTRN PHF11 AK4 JAK2 TXNDC12 TP53BP2 KCNN4 HDGF SLC11A2 IRF7 RTN3 TRADD CAMK2D B4GALT5 GASK1B ENKD1 UBE2L6 HMGN2 TAGAP CLCN7 SLC46A2 TOP1 SPATS2L DENND5A SHFL RCN1 PML POLE3 KIAA0513 PAK1 SPG21 RRBP1 MASTL TBC1D10C SLC15A3 SUSD3 KLHDC3 SPAG9 CCNYL1 FAM156B PNPT1 UBP1 NOP53 PFKFB4 ADGRE1 ATF5 CNP PANX1 VAMP8 TBK1 BRPF3 TRIM56 ARHGAP31 CASP5 FYTTD1 CUL4A MLXIP GLRX5 KDM6A RFC5 PSMA3 DNTTIP1 NFKB2 ING1 KBTBD11 LDLR INO80B BATF CARHSP1 ATG16L2 SLC7A5 DNASE2 JUP CYBRD1 GIMAP6 ANKRD22 STOM SMARCA5 MRPL17 GLIPR2 MX2 TLR7 APOL1 REPIN1 COMMD9 USP3 RNPEPL1 SRP54 SLC66A3 EBI3 MARCHF2 MIF4GD TRIP10 SLC2A6 PDHB C3AR1 EMP1 DISC1 SUMF1 GOLGA4 SSBP4 CD80 SLC35A1 KCNK6 ATP2C1 GRHPR ATG4C TMT1A PPM1K LIMK1 NLN DERL1 GALK1 WDR1 PSMA2 HSH2D WDR91 COG4 ELF4 STARD7 ARL8B MTHFD2 GAPT MS4A6A SAMSN1 PALLD BAG1 ESYT1 COXFA4L3 STAT4 ALG2 VCL ARAP3 CORO1A OAS1 P2RY6 MYOF NAPRT GSR PARP14 MKKS PSMA4 METTL1 EML4 VKORC1 CALHM2 FUCA1 MANF MKRN1 UPB1 ZC3H12A CMTR1 AGPAT2 KRABD3 B4GALT1 N4BP2L1 TRAF1 PEAK1 SKP2 AQP9 SERPING1 CDCA4 PYGL FMC1 GK DPH3 ELL2 MAN1B1 BTG3 SELPLG RELB EHD4 RPAIN KATNB1 TRIM8 SBNO2 ZYG11B GIT2 MTIF3 SLC43A3 ZFAND5 KPNB1 LONRF1 MCOLN2 GIMAP2 TMEM245 TBC1D22A ZER1 TUBA4A XBP1 CD300A ZFTRAF1 PDCD4 HHEX CH25H FUBP1 GBP4 RGS18 THAP11 TXNDC17 SWAP70 PLGRKT DDX60 RGS1 CCDC88B CSTF3 MAP1LC3A MS4A7 NARS1 ZNF267 HSPA6 RELA CDKN1C MAPK6 ENPP2 ARHGEF6 CCDC69 HESX1 TKT VPS8 FBXO6 TMEM14C ZBP1 DENND1C CMIP CD14 SMAD3 C1orf162 ARID3B FOXJ2 KAT8 PIM2 PTPRJ TRIM21 DUSP23 SZRD1 TRIP12 POLR3GL FAM13A CTDSP2 RIGI YPEL3 NIBAN1 SP140L DPY30 BCL11A P2RY8 OCEL1 TRPV4 STN1 CREB3 IRAG2 FZD2 RTCB FEZ1 VNN2 TIPARP SLC39A3 RSAD2 CMTM7 WIPI2 OAS2 MRPL10 IMP3 PNKD MYC ACSS1 MARF1 SNAI3 RGL1 CD40 NAMPT RDH11 SLCO4A1 PSMC5 DERA ULK1 MAN2A2 SH3GLB1 UAP1 NMI PTGS1 FRAT2 MBNL2 ZC3HAV1 ACOT9 CD244 CD69 FGD3 SREBF2 TBXAS1 HEBP1 MYBPC3 GIMAP4 SORD TMEM9 MYDGF KCNE3 KLHDC2 FCHO1 SSB DLD LASP1 IFFO1 PROK2 UBE2R2 SULF2 RAB5A PI4K2B MCM7 ENDOG PCSK5 STOML1 GPBP1 NOCT DUSP3 NUP210 MRPS15 CD33 SIGLEC1 ZMYM3 ULK3 TUBB6 C11orf21 SMAD6 IGSF6 HAUS4 CCL2 CD93 PHF21A EHD1 ARID3A DYRK2 RRAGC EIF4A2 FLI1 SP110 SNN DAGLB PCID2 IMPA2 EIF3G OTULINL GNPTAB ZNF106 IGFBP4 SLC37A2 PDE4B GGA2 DCAF15 NFE2 VGLL4 KMT5C SRI INSIG1 P2RY13 GPBAR1 BTBD2 GDPD3 IDO1 C1orf122 DRAM1 PLBD1 CALM2 NUBP2 TOR1B MGST2 DHRS7 SOX4 ST3GAL2 RSL24D1 MSRB1 PRPSAP1 ORC2 CXXC5 CXCL10 MT2A CXCR2 GMPR ADM ACVR2A FFAR2 UBE2Z CD86 TRAF3IP3 PDLIM2 GRAMD4 ANKHD1 SLC22A15 TMEM154 SORL1 WIPF1 VDAC3 KDM4B MOB3A NFE2L3 PLA2G7 CNOT10 LAMP3 CYRIA GTPBP3 PAXX KLHL6 OASL SMARCA2 ECH1 ADD3 APEX1 APOL2 TNIP3 ETNK1 ATP6V1A LTA4H PKIG STAT3 YPEL5 GFOD1 RPS27L CAMK2G TK2 MGME1 TCF4 ZBTB43 NLRC4 ABTB2 TANK SPHK1 COX17 BRD3 HSD17B11 EMD TNFSF13 HELZ2 CKAP4 CCL7 PDXK ADIPOR1 ADAM17 MEF2C DDX60L PRPF3 REL LY96 RNASET2 IL15RA FES IFIH1 PNPLA6 XAF1 SAMTOR VASH1 AKT1S1 NINJ1 BST2 ABHD6 GIMAP8 GSDME RAPGEF2 DHX15 APH1B CD38 RGL4 VCAN ELOVL7 POLR2G ATG7 GYG1 RAB33A EIF1B ALDH9A1 HVCN1 FRY ANKZF1 AMIGO3 LAMTOR1 PMAIP1 HPCAL1 OPTN IL12B KCNN2 CD47 SAMD4A GTPBP2 PPP1CC ZNF580 TNFAIP6 PIK3IP1 TTC38 RNF113A SLX1B EIF3E ZHX2 AGTPBP1 RXRA PLOD1 RAB40C PARL ADPRS SNX27 IFIT3 SAMD9L PPP2R5A PSTPIP2 PATL1 MAP3K8 ZNF581 RPS6KC1 PTPN22 CYP1B1 KCNJ2 IL1RN IL2RG RGS2 GALC GPC4 BATF3 CLMN N4BP1 EXT1 POMT1 SPPL2A ISCU ARHGAP9 MT1M SCRN2 TTC5 SLC49A4 SEC24A ISG20 PSIP1 ATPAF1 FAM216A FCGR3A TNFRSF9 MAP3K14 SEC11A MX1 STK40 LYST ERO1A TGFBI IDH1 RAB8B RCC2 GADD45B RBP7 DPEP2 NLRP3 RNF130 TNFAIP2 COX14 FMR1 TPRN ATP6V1C1 NDUFB5 WARS1 RASGEF1B LYL1 CDA TNIP1 RAB21 NDRG3 BCL3 UBAC1 IFNGR1 MGLL SDF2L1 VPS35 LRRC32 TMEM101 PITPNB DOK1 CMPK2 PDGFRL BAZ1A APOL3 SCAP NECTIN2 KYNU IFI35 ITGAE COMMD3 TRAF3IP2 GATD3 TENT4A RAB27A SQOR STARD8 SMPDL3A SNX30 ACSL1 NFKB1 HEXIM1 DDX3X MLYCD HEXB AGRN ORAI3 ARRDC4 CEP192 FLVCR2 ACSS2 ZNF395 MFNG ZFP41 MCEMP1 PIM1 MAPKAPK3 GMFG ATP6V0C LAMB3 PTPN1 KIAA0930 STT3A GBP5 ANG ELK1 MANBA MCEE FOXO1 TACC1 DYNLT1 FUT4 LRRC8D PHF10 PTPN2 ZMYND8 NAB1 EIF5A ISCA1 HIVEP1 SLC35E2B SOCS1 DUSP5 TSPOAP1 NSL1 PLEKHA4 RAB32 BRI3 SLC71A1 DNAJA1 CDC42EP2 JPT1 PARP10 TRAPPC14 HES4 ZNRF2 DOCK2 REEP4 PTGES LACTB CC2D1A TRIM5 NBN PRAM1 MAP3K1 ARHGAP27 PIK3AP1 DGCR6 RABEPK S1PR4 RBCK1 TP53INP1 EIF4EBP1 NDUFS8 NDUFB10 CYB5R1 HEG1 APOBEC3F NUP62 GBP2 RAB4A NUP214 SAMD9 CTDSP1 HCK MAP4K2 LRRC59 LYSMD2 CNDP2 CARS2 GIMAP7 SEC61B GPR84 MT1E CLIC4 MOB3C SAR1B PLCB2 SGPP2 NUP98 MRPL34 TMEM39B RPS6KA4 SRC ARHGAP45 PRKCB CDK5 OPRL1 TMEM140 GBP1 P2RX4 LILRB1 PIH1D1 HDDC3 COQ8A FYN SLC39A8 MARCHF1 FBXL5 ANP32B SAR1A PIEZO1 SERTAD2 RASSF2 NLRP12 TUBB2A RITA1 NISCH MYO1F XXYLT1 CREB5 MCTP2 AGTRAP JAML PRDM7 DHX58 PSTPIP1 MRPL14 TFG NCOA7 MAST3 LIMK2 AGPAT3 PPFIBP2 LETMD1 PALM2AKAP2 NMRAL1 ARAP2 SIN3B MBD4 ALDH3B1 CXCL11 HDAC4 SIGMAR1 FAM117A ANKFY1 ATP5IF1 CD300LF SRSF6 NFAT5 MAPK8IP3 TM7SF3 TAF12 DEF6 IFIT2 TACC3 NCF4 SLAMF7 DOCK10 LAMTOR4 CCR7 FAM53B FXYD6 ATP2A2 ACADM TSLIG3C SAP30 CD274 RIN2 TDRD7 TBC1D14 ARHGDIA P3H3 PADI4 AKAP13 SLC25A28 AK2 SEC24D TLR5 P2RX7 KCTD12 CRISPLD2 ASAP2 VSIR RCSD1 MAP4K4 AP1S2 STK38 RPA1 GLA SLC12A9 RPL13A PINK1 DENND10 MAP3K3 AMPD2 NPRL2 CACNA2D4 LAT2 PPP1R17 CGAS KLHL8 SLC9A1 PELI1 TIA1 TRIT1 GTF2B GCH1 SSH2 CAMLG CSF1R TADA3 SMAP1 GABPB1 TSC22D3 TARS1 RNF144B PTP4A2 CSF3 MACROH2A1 GRK5 HENMT1 MSC SINHCAF MFN1 PPM1F MXD4 PNISR PARP12 DUS2 PEX2 SARAF ANKRD13D TICAM1 CIAO2A MTARC1 EVI2B GATAD1 TYK2 GIMAP1 XRN1 CKB HAGH KARS1 CFLAR MAPK3 ACOD1 IFIT1 NUP160 STAT2 IL4I1 PLSCR3 IL27 BID SLC25A6
Column: 1755-8794-4-64-S4.XLS-Sheet1-Ensembl_Gene_ID

Paper: PMC3174875
